Paper: PMC6366644
Source: Rummagene, which extracts columns of genes from supplementary tables. Genes are given as human symbols even where the study used another organism, and not in the table's order.

Column: v1.xml-Table_1-Name
Genes (32): SYCP3, LUZP4, FATE1, PRAME, TFDP3, SPAG9, PIWIL2, ACRBP, IGF2BP3, ATAD2, CEP55, ZNF165, DDX43, KIF20B, LY6K, CCNA1, DPPA2, FMR1NB, NXF2, TEX14, MAEL, PBK, CTCFL, AKAP4, HORMAD1, KNL1, CTAG2, PRSS50, CTNNA2, PASD1, TTK, NUF2
